Source: Rummagene, which extracts columns of genes from supplementary tables. Genes are given as human symbols even where the study used another organism, and not in the table's order.

Genes (204): ABR, ADGRG1, ADORA2A, ADPRHL1, AGAP3, AKAP8, ALDH1A3, ALOX12, ALX1, ALX3, ALX4, AMER2, AMIGO3, AMN, ANK1, ANKRD11, APBA2, APBB1, AQP1, ATOH1, BAIAP2, BARX1, BCAR1, BCAT1, BCL6B, C16orf86, C17orf107, CDX2, CELSR3, CLDN3, CLU, COLEC11, CRIPTO, CSMD1, DBX2, DCHS2, DENND2B, DIP2C, DMRT2, ELAVL2, ELAVL4, ENKD1, EOMES, ESAM, ESR1, ESRP1, ESRP2, ESRRG, ESYT3, EXOC3L2, EZR, FAAP20, FAM162B, FAM181A, FERD3L, FLI1, FOXB2, FOXI2, FZD10, GAD2, GATB, GFAP, GLI2, GPER1, GSE1, GSX2, HAND2, HCK, HHEX, HNF1B, HOXA10, HOXA7, HOXA9, HOXB1, HOXB3, HOXB6, HOXC5, HOXD1, HOXD10, HOXD11, HOXD12, HOXD13, HOXD3, HOXD9, HSF4, HTR1A, IQSEC1, ISYNA1, KCNA3, KCNH2, KCTD1, KIAA1614, KL, L1TD1, LBX2, LHX6, LHX8, LMO3, LMX1A, LSP1, LTK, MCTP2, MDFI, MED16, MEIS1, MLNR, MN1, MOB2, MT1G, MT1H, NBEA, NHSL1, NKX2-3, NKX2-6, NKX2-8, NKX6-1, NNAT, NODAL, NOL4, NR2E1, NR5A2, OLIG3, PAX3, PAX6, PAX9, PCDHA1, PCDHA10, PCDHA12, PCDHA13, PCDHA3, PCDHA7, PCDHA9, PCDHB15, PCDHB16, PCDHB3, PCDHB6, PCDHB7, PCDHGA10, PCDHGA11, PCDHGA2, PCDHGA3, PCDHGA5, PCDHGA6, PCDHGA7, PCDHGA8, PCDHGB2, PCDHGB3, PCDHGB4, PCDHGB5, PCDHGB6, PCDHGC4, PEPD, PHOX2B, PIGZ, PITX2, PLEKHG5, PNMA8B, PRKCZ, PROB1, PYY, RADIL, RASA3, RAX, REXO1, RGS12, RGS3, RNF207, RRBP1, SEPTIN10, SEPTIN9, SIX2, SKOR1, SKOR2, SLC12A8, SLC19A1, SLC6A9, SLFN12L, SLFN13, SLIT2, SOWAHC, SOX7, SPON2, SYNJ2, TACC2, TAL1, TBC1D16, TBC1D24, TBX18, TBX20, TBX5, TFAP2A, TLX2, TNK2, TOX, TPCN1, TPPP3, TRADD, TRHDE, WNK4, WNT10A, WT1, ZBTB18, ZIC4, ZMIZ1
Column: 40478_2025_2173_MOESM9_ESM.xlsx-Supplementary_Table_3a-Unnamed_4

Genes (825): AACS, ABAT, ABCA2, ABCD2, ABHD11, ABHD17A, ABLIM1, ABR, ABTB1, ACAD9, ACAP3, ACD, ACKR3, ACRBP, ACSF2, ACTA1, ACTC1, ACTL10, ADAMTSL2, ADGRA1, ADGRG1, ADRA1D, ADRM1, AEBP1, AGAP3, AGPAT3, AGRP, AJM1, AKAP8, AKAP8L, AKNA, AKT2, ALDH1A3, ALKBH7, ALOX12, ALX1, AMDHD2, AMER3, AMZ2, ANKRD13D, ANKRD23, ANKRD33B, ANKRD61, ANKRD63, ANKS3, ANTKMT, ANXA11, ANXA2R, AP2A2, AP3D1, AP5Z1, APBB2, APOL2, AQP1, AQP7, ARHGAP10, ARHGAP22, ARHGEF10L, ARHGEF4, ARHGEF7, ARL6IP4, ARPC1B, ARRDC1, ARSA, ARVCF, ASB10, ASB16, ASPHD1, ASPSCR1, ATP11A, ATP13A1, ATP1A1, ATP2B2, ATXN7L1, AVIL, B3GALT6, B4GALNT4, B4GALT3, BACH1, BAIAP2, BANP, BCAR1, BCR, BIN1, BRD1, BRD9, BRF1, BRICD5, BRSK2, BSG, BTBD17, BTBD2, BTBD6, C11orf68, C15orf62, C19orf12, C1S, CABIN1, CACNA1A, CALN1, CAMK2B, CAMKK2, CAPG, CARD9, CARM1, CATSPER2, CATSPERQ, CATSPERZ, CBLN3, CCDC106, CCDC166, CCDC188, CCDC88B, CCDC92, CCNI2, CD7, CD93, CDAN1, CDIPT, CDK10, CDKN2A, CDX1, CEL, CELF3, CELF4, CEND1, CEP170B, CFAP410, CFAP46, CFDP1, CFLAR, CHAD, CHI3L1, CHRNA4, CHRNB1, CHRNB4, CHST3, CHTF18, CHTOP, CIZ1, CLBA1, CLDN6, CLIC3, CLK3, CLPB, CLPTM1, CLUH, CLVS2, CNBP, COL16A1, COL27A1, COPB2, COPG1, COPS4, COQ8A, CORO2B, COXFA4L2, CRACR2B, CRB2, CRIP2, CRIPTO, CROCC, CRY2, CRYAB, CRYBA2, CSK, CSNK1D, CSNK1G2, CTBP1, CTBP2, CTDSP1, CTDSP2, CUX1, CXCR4, CYB561, CYBC1, CYP26C1, CYP2D6, CYP2E1, DAB2IP, DBX1, DCAF15, DDR1, DDX25, DDX43, DEAF1, DENND3, DEPP1, DERL3, DGKD, DIPK1B, DISP3, DLX5, DMRTA2, DMWD, DNAAF5, DNAJA4, DNAJB1, DNAJC5, DNASE1L2, DNLZ, DNM2, DNMT3A, DOK1, DOK7, DOT1L, DPH1, DPP6, DPYSL2, DRAP1, DRGX, DSE, DTX1, DUSP1, DUSP22, DUSP5, DYNC2I1, ECH1, EEF1A2, EEF2, EFCAB6, EFHD1, EGLN2, EHBP1L1, EHD1, EIF3B, EIF3D, EIPR1, ELANE, ELAVL2, EMILIN1, EML2, EN1, ENGASE, ENKD1, ENO2, ENTREP3, EPS8L2, ESPN, ESRP2, ESRRA, ESRRG, EVX1, EYA4, EZR, F11R, F2RL3, FAAP100, FAM163A, FAM174C, FAM181A, FAM241B, FASN, FAT2, FBF1, FBLN1, FBN2, FBRSL1, FBXL16, FBXL6, FBXL8, FBXO31, FCGRT, FERMT3, FFAR3, FGF19, FGF8, FGFR2, FLYWCH1, FMNL1, FN3K, FNBP1, FNDC11, FOXJ1, FOXJ2, FREY1, FUT7, FZD2, FZD9, GABRD, GAD2, GALNT6, GALNT9, GAS6, GAS7, GATD1, GBX1, GDF7, GDNF, GDPD5, GFOD1, GFRA2, GGN, GLI2, GNA11, GNB1, GNB2, GOT1, GP5, GPER1, GPR162, GPR35, GPR55, GPSM1, GRIK5, GRM4, GSTM5, GTF3A, GTF3C3, GUCY2D, GUK1, H1-1, H3C12, HAND2, HBA1, HCAR2, HELZ2, HES3, HGFAC, HHEX, HIC1, HIP1R, HLX, HOXA10, HOXA10-HOXA9, HOXA5, HOXA6, HOXA9, HOXC4, HOXC5, HPCAL1, HPN, HPS4, HPSE2, HSD17B1, HSD3B7, HSF4, HSPA8, HSPB1, HTR5A, IBA57, IGF2BP3, IGFALS, IGSF9B, IKBKB, IL11RA, IL16, ILF3, INF2, INPP5A, INTS1, IQSEC3, IRF7, IRS1, IRX1, IRX2, IRX3, ISL2, ISLR2, ITGA6, ITGB2, IZUMO4, JAG1, JAKMIP3, JMJD8, KATNIP, KAZN, KBTBD13, KCNC1, KCNE4, KCNH3, KCNIP4, KCNJ11, KCNJ14, KCNK1, KCP, KHNYN, KIF15, KIF17, KIF25, KIF2C, KIF7, KLC4, KLHDC7A, KNDC1, KRABD2, KREMEN1, KRT19, KRT86, KRTAP10-7, LAT, LBX1, LBX2, LCN8, LDLRAP1, LEF1, LETM1, LFNG, LHX2, LHX8, LIMCH1, LKAAEAR1, LMF1, LMTK1, LOXL3, LRBA, LRCOL1, LRFN3, LRFN4, LRP5, LRSAM1, LYPD1, MAB21L2, MAEA, MAFG, MAGOHB, MAMDC4, MAP2K2, MAP3K11, MAP3K14, MAP3K6, MAPK12, MAPK8IP2, MAPKBP1, MARCHF9, MAST1, MATCAP1, MBD6, MCF2L, MDFI, MGAT3, MGAT4B, MGLL, MIB2, MICAL2, MICALL2, MIER2, MKNK2, MLNR, MLST8, MLXIP, MN1, MOB3A, MOV10L1, MRGPRF, MRI1, MRPL12, MRPL28, MRPL48, MSC, MST1R, MT1E, MT1G, MTA1, MTCL1, MTCL2, MTSS2, MVP, MXD4, MYBBP1A, MYF6, MYO10, MYO5C, MYT1, MZT2A, NADK, NAV2, NBEAL2, NCOR1, NCOR2, NDRG4, NDUFB10, NEFH, NELFA, NES, NEURL1, NEUROG1, NF2, NFAM1, NFIX, NGEF, NIFK, NIPA2, NKX2-5, NKX3-2, NOP14, NPFF, NPLOC4, NR1D1, NR2E1, NR3C1, NR4A1, NR4A2, NR5A2, NSD1, NTF3, NTM, NTN5, NTSR1, NXN, OBSCN, OLFM1, OLIG3, OOEP, OPLAH, OPRL1, ORAI2, OSBPL2, OSBPL5, OSGIN1, OTX2, P4HTM, PACS1, PAFAH1B3, PAGR1, PAQR4, PARD6A, PARG, PAX3, PCDH1, PCNX3, PCSK6, PCSK9, PCYT2, PDE10A, PDE9A, PDGFA, PDLIM4, PDZK1, PEPD, PHRF1, PHYHD1, PHYHIP, PIEZO1, PIGL, PIGQ, PIGZ, PIM3, PITPNM3, PITX1, PKD1, PLCH2, PLEKHG5, PLK5, PLXNA1, PLXNB1, PLXNB2, PMEPA1, PNMA2, PNMA8B, PODXL, POFUT2, POLE, POLR2L, POM121, POR, POU5F1, PPFIA3, PPFIA4, PPP1R16A, PPP1R1B, PPP2R2C, PPP2R2D, PRAG1, PRAP1, PRKAR1B, PRKCZ, PRKN, PRM1, PRR18, PRR19, PRR22, PRRX2, PRSS27, PSMA6, PSPN, PTGFRN, PTMS, PTPN6, PTPRCAP, PTPRJ, PTTG1IP, PUS3, PVRIG, QRFP, R3HDM1, RAB11FIP4, RAB4A, RABL6, RADIL, RAET1L, RANBP3, RAP1GAP2, RASA3, RASD2, RASGEF1C, RASL10A, RASL12, RAX2, RBFOX3, RBM38, RCAN3, REPIN1, REXO1, RFX4, RGMA, RGS12, RHOT2, RNF112, RNF40, RNH1, RNPEPL1, ROGDI, RPS11, RPS6KA1, RPUSD1, RRP7A, RTKN, RTN4R, RXRA, S1PR4, SALL1, SAMD11, SARDH, SBF1, SCARF1, SCN4B, SCRN1, SDF4, SDHAF1, SEC14L1, SEC63, SELENOO, SELENOW, SEMA4C, SEMA5B, SEPTIN9, SEZ6L2, SFI1, SFRP1, SGSH, SH2B3, SH3BP4, SHANK3, SHC3, SHF, SHISA3, SHMT2, SIM2, SIRPA, SIT1, SIX3, SLC12A8, SLC15A3, SLC16A8, SLC22A11, SLC22A31, SLC25A10, SLC25A22, SLC25A29, SLC25A34, SLC26A11, SLC29A3, SLC2A4RG, SLC35D3, SLC35E2B, SLC38A10, SLC39A4, SLC43A2, SLC44A2, SLC49A3, SLC4A8, SLC52A2, SLC6A4, SLC6A5, SLC6A9, SLC75A1, SLC7A4, SLC8A2, SLFN12, SLIT1, SLK, SMAD7, SMARCA4, SMPD3, SNRPD1, SOX18, SOX7, SP5, SP6, SPATC1L, SPMIP1, SPNS3, SPON2, SPRED2, SPRY1, SPTAN1, SPTBN2, SQSTM1, SRCIN1, SREBF2, SS18L1, ST3GAL2, STAT2, STK10, STK25, STRA6, STUB1, SUMO3, SUN1, SUPT5H, SURF1, SURF2, SYNGR1, SYNGR3, TAB1, TACC2, TACR2, TAL1, TAMALIN, TARS1, TAS1R3, TBC1D16, TBC1D24, TBC1D9B, TBR1, TBX15, TBX2, TBX4, TBX5, TDRD12, TECR, TEDC1, TENM3, TERT, TEX22, TFAP2A, TFAP2E, TFDP1, THBS1, THEM5, TIAM1, TKFC, TLCD3B, TLE2, TLE5, TLNRD1, TMEM129, TMEM132A, TMEM240, TMEM259, TMEM63C, TMEM80, TMEM86B, TMEM94, TNFRSF4, TNFRSF6B, TNIP1, TNS2, TOMM7, TOR4A, TP73, TPBG, TPCN2, TPM4, TRADD, TRAPPC10, TRAPPC14, TRIM2, TRPC4AP, TRRAP, TSC2, TSPAN4, TSTD1, TTLL10, TUBA1B, TUBB3, TUBGCP2, TUBGCP6, TWIST2, TXNRD2, TYRO3, U2AF2, UAP1L1, UBE2I, UBE2J2, UCKL1, UPF1, USP19, VAC14, VASP, VENTX, VPS28, VPS51, VSIG2, VWC2, WDR5, WDR97, WHR1, WNK2, WNT11, WNT3, WSCD2, WT1, WWP2, YIPF4, YPEL2, ZAP70, ZBTB7C, ZC3H18, ZDHHC14, ZDHHC8, ZEB2, ZFP36L2, ZFYVE21, ZFYVE28, ZMIZ2, ZNF335, ZNF385D, ZNF556, ZNF70, ZNF74, ZRANB3, ZSCAN18, ZYX
Column: 40478_2025_2173_MOESM9_ESM.xlsx-Supplementary_Table_3c-Supplementary_Table_3c_List_of_Top_1000_Genes_with_the_Highest_Stochasticity_by_JSD_in_the_ATRT-TYR_Subtype

Genes (843): ABAT, ABCA2, ABLIM2, ABO, ABR, ACAP3, ACBD7, ACKR3, ACOX3, ACSF2, ACSF3, ACSS1, ACTA1, ADAM8, ADAMTSL2, ADCY1, ADCY4, ADGRA1, ADGRA2, ADGRD2, ADGRG1, ADH5, ADORA2A, ADPRHL1, ADRA2A, AEBP1, AGAP3, AHRR, AIRE, AKAP13, AKAP6, AKAP8, AKNA, AKT2, ALDH1A3, ALOX12, ALOX15B, ALX1, ALX3, ALX4, AMER2, AMIGO3, ANAPC16, ANGPTL2, ANK1, ANKRD33B, ANKRD6, ANKS1B, ANO4, ANO9, ANXA11, AP2A2, APBA2, APBB1, APBB2, APCDD1L, AQP1, ARHGAP10, ARHGAP21, ARHGAP33, ARHGAP9, ARHGEF4, ARHGEF7, ARK2C, ASCC1, ASPDH, ATOH1, ATP2B2, ATP4B, ATP8B1, B3GALT5, BAIAP2, BAIAP3, BARHL2, BARX1, BCAN, BCAR1, BCAT2, BEAN1, BHLHA9, BHMT, BIN1, BNC1, BOC, BTBD17, C13orf42, C14orf180, C15orf62, C17orf107, C1QL4, C1QTNF1, C2CD4D, CABP2, CABP4, CACNA1B, CACNA1E, CAMKK1, CARD11, CARD9, CATSPERZ, CAVIN3, CCDC88B, CD14, CD248, CD300A, CD7, CD72, CD8A, CDH3, CDH4, CDK10, CDK2AP1, CDX1, CDX2, CELF2, CELF4, CHAD, CHAT, CHD5, CHD7, CHD9, CHKA, CHRD, CHRM1, CHRNA4, CHRNB4, CHRND, CIDEA, CIMIP1, CKM, CLDN7, CLDN9, CLIC3, CLMP, CLU, CNPY1, CNTFR, CNTN2, COL12A1, COL16A1, COL18A1, COL1A2, COL24A1, COL27A1, COL9A3, COLEC11, COQ8A, COXFA4L2, CPEB1, CPT1A, CPXM1, CRABP1, CRACR2B, CRB2, CREB5, CRIP2, CRIPTO, CRTC1, CRYAB, CRYBA2, CRYBG1, CTBS, CTNND2, CXCL14, CXCR4, CYB561, CYP11A1, CYP26C1, CYP2E1, CYTH1, DAB2IP, DBN1, DCHS2, DHX34, DIP2C, DIPK1B, DIPK1C, DISP3, DLX4, DLX5, DLX6, DMKN, DMRT3, DMRTA2, DMTN, DNAAF3, DNAAF5, DNAJB6, DNASE1L2, DNLZ, DOC2A, DOK1, DOK4, DOK7, DPEP1, DPPA4, DRD4, DSCAML1, DUSP5, DYNC2I2, EBF1, ECEL1, ECHS1, EDN2, EFNA1, ELANE, ELAVL4, ELMO1, ELN, EML1, EP400, EPS8L2, ESAM, ESPNL, ESRP2, ESRRG, ESYT3, ETV7, EVA1B, EXD3, EXOC3L2, EZR, F10, FAM107A, FAM163A, FAM163B, FAM178B, FAM181A, FBP1, FBXL16, FERD3L, FEV, FEZF2, FGF1, FGF17, FGF20, FGF3, FGF4, FGF8, FGFR2, FKBP4, FLNB, FLNC, FLRT1, FMNL1, FOXF2, FOXH1, FOXI2, FOXL1, FOXP1, FOXP2, FRZB, FSCN2, FUT2, FXYD1, FXYD2, FZD10, FZD2, FZD5, GAD2, GAK, GAL, GALNT9, GALP, GAS6, GATA3, GATA4, GATA5, GATA6, GATB, GCK, GCNT2, GDF7, GDNF, GFAP, GGN, GIMAP8, GJB6, GJC2, GJD3, GLI2, GLI3, GPER1, GPM6A, GPR132, GPR146, GPR152, GPR25, GPT, GRAMD1B, GREB1, GRHL2, GRIA1, GRIK4, GSC, GSE1, GSN, GTF2IRD1, GUCY2D, H1-1, H1-3, H2AC16, H2BC9, H3C11, H3C12, H3C7, H4C13, HAND2, HCK, HDAC9, HELT, HELZ2, HES5, HHEX, HIC1, HLA-DPA1, HLA-DPB1, HLX, HNF1B, HNRNPK, HOXA10, HOXA10-HOXA9, HOXA3, HOXA6, HOXB1, HOXB13, HOXB2, HOXB3, HOXB5, HOXC10, HOXC12, HOXC4, HOXC5, HOXC6, HOXD1, HOXD11, HOXD4, HPDL, HPN, HPSE2, HR, HRCT1, HSF4, HSPA2, HSPB6, IDUA, IFFO1, IFNL4, IGF2, IGSF9B, IKZF4, IL11RA, INSRR, IRF7, IRS1, IRX1, ISLR2, ITPRIPL2, JAG1, KATNIP, KBTBD13, KCNA4, KCNAB2, KCNG3, KCNH2, KCNH3, KCNIP1, KCNIP3, KCNK4, KCNQ5, KCTD1, KDM2B, KDM4B, KIAA1614, KIF12, KIF5C, KIRREL1, KIRREL3, KLHL29, KMT5C, KRT7, KRTAP10-10, KRTAP10-12, KRTAP10-3, KRTAP10-4, L1TD1, LAMP5, LAYN, LBX1, LBX2, LCK, LCN10, LCN9, LDLRAD4, LEFTY2, LGALS9B, LHPP, LHX5, LHX6, LHX8, LHX9, LIMCH1, LIME1, LIN28A, LIN28B, LINGO3, LIPC, LLGL2, LMO3, LOXL3, LPAR5, LRBA, LRCOL1, LRIG1, LRRC14B, LRRC34, LRRC4C, LRRC55, LRRN4, LRTM2, LSP1, LTBP4, LTBR, LTF, LVRN, LY6G6D, LY75, LY75-CD302, MAB21L2, MAGI2, MAL, MAP1A, MAP1B, MAP2, MAP3K13, MAPK10, MCHR1, MCOLN3, MDFI, MED16, MED24, MED25, MEGF11, MEIS1, MEIS3, MEOX1, METRNL, MFSD6L, MGARP, MKLN1, MLNR, MN1, MNX1, MOB2, MOGAT3, MRGPRE, MSC, MSH2, MSLN, MT1G, MT1H, MT1M, MTA3, MTCL3, MTUS2, MXRA8, MYBBP1A, MYF6, NAT16, NAV2, NBEA, NCS1, NECTIN3, NES, NEU4, NEUROG1, NFAM1, NFASC, NFIX, NGEF, NHLRC4, NIBAN2, NKAIN4, NKX1-2, NKX2-1, NKX2-3, NKX2-5, NKX2-8, NKX3-1, NLGN1, NNAT, NOD2, NODAL, NOL3, NR2E1, NR4A2, NR5A1, NRIP2, NSD1, NSMF, NTN3, NTRK1, NWD1, OBSCN, OLIG2, OLIG3, OSBPL5, OTX2, OVOL1, OXCT2, OXT, P4HTM, PACSIN1, PAX1, PAX3, PAX6, PAX7, PAX8, PAX9, PBX1, PCBP3, PCDHA1, PCDHA12, PCDHA13, PCDHA2, PCDHA3, PCDHA5, PCDHA7, PCDHB12, PCDHB13, PCDHB14, PCDHB15, PCDHB2, PCDHB3, PCDHB4, PCDHB5, PCDHB6, PCDHB7, PCDHGA1, PCDHGA10, PCDHGA11, PCDHGA12, PCDHGA2, PCDHGA3, PCDHGA5, PCDHGA6, PCDHGA7, PCDHGA8, PCDHGA9, PCDHGB1, PCDHGB2, PCDHGB3, PCDHGB4, PCDHGB5, PCDHGB6, PCDHGC3, PCDHGC4, PCSK9, PDE10A, PDE6B, PDGFRA, PDXK, PEPD, PFN3, PGAM2, PGBD5, PGF, PHACTR1, PHACTR3, PHLDB1, PHOX2A, PHOX2B, PHYHD1, PIEZO2, PIGQ, PIGZ, PISD, PITX1, PITX2, PLA2G6, PLAT, PLCH2, PLD6, PLEC, PLEKHA2, PLEKHA6, PLEKHG5, PLK5, PMEPA1, PNKP, PNPLA2, PNPLA7, PODN, POMC, POR, POU5F1, PPP1R1B, PPP1R3G, PPP2R1B, PRAC1, PRAC2, PRDM14, PRKAG2, PRKCZ, PROB1, PROK2, PROSER3, PRPH, PRR18, PRR35, PRRX2, PRSS36, PTF1A, PTGDR, PTGER1, PTGR3, PTK2B, PTN, PTRH1, PUF60, QRFP, QTGAL, RAB26, RAB37, RADIL, RAET1L, RALGDS, RAMP1, RAP1GAP, RAPGEF1, RARRES2, RASA3, RASGEF1C, RASL10A, RASL12, RAX, REPIN1, REXO1, RGPD8, RGR, RGS12, RGS3, RIN1, RIPK4, RIPOR3, RNF112, RNF207, RNF212, RNF39, RNF44, ROBO3, RPL7L1, RPP25, RRBP1, RTP5, RUNX1T1, RXRA, S100A11, S100A13, SACK1E, SALL1, SALL3, SAMD11, SARDH, SARM1, SATB2, SCNN1A, SCUBE3, SDK1, SEMA4A, SEMA5B, SENP7, SEPTIN10, SERPINF1, SFMBT2, SFRP1, SFTPC, SH2D4B, SH3TC1, SHANK2, SHC3, SHH, SHISA3, SHISA8, SIAH3, SIM2, SIX2, SIX6, SLC10A4, SLC12A8, SLC18A3, SLC19A1, SLC1A7, SLC24A4, SLC25A10, SLC26A5, SLC30A2, SLC38A3, SLC51A, SLC60A2, SLC6A4, SLC6A9, SLC9A3, SLFN12L, SLFN13, SLIT1, SMIM24, SMIM45, SNAI1, SNED1, SNRPE, SNTG2, SORBS2, SOWAHA, SOWAHC, SOX7, SP5, SP6, SPATA32, SPMAP1, SPNS2, SPOCK2, SPON2, SRCIN1, SRL, SRSF5, SSC5D, SSTR5, ST8SIA5, STK32C, STPG1, SUN1, SYNJ2, SYNPO, SYT2, TACC2, TACSTD2, TAFA4, TAGLN3, TAL1, TAPBPL, TAS1R3, TBC1D16, TBC1D24, TBC1D30, TBC1D9B, TBX1, TBX15, TBX3, TBX4, TBX5, TBXT, TCAF1, TCEA3, TCF21, TCF4, TCF7, TCF7L2, TESMIN, TFAP2A, TFAP2D, TFAP2E, THBS2, THBS4, THTPA, THY1, TIGD3, TLE5, TLX1, TMC2, TMC4, TMCO6, TMEM130, TMEM176A, TMEM176B, TMEM190, TMPRSS2, TNK2, TNXB, TP53AIP1, TP73, TPCN1, TPPP3, TRADD, TRHDE, TRIM2, TRIM71, TRIP6, TRMT44, TSGA10IP, TSLP, TSPAN18, TSPAN32, TSPEAR, TTC34, TTLL10, TTYH1, TUBA1C, UAP1L1, UBC, UCN, UTF1, UTS2R, VAX2, VENTX, VRTN, VSIG2, VWA1, WDR81, WDR97, WFIKKN1, WFIKKN2, WNK4, WNT10A, WNT10B, WNT3, WNT3A, WNT5B, WNT6, WSCD1, WT1, XXYLT1, ZAN, ZAP70, ZAR1, ZBTB18, ZC3H12C, ZCCHC14, ZDHHC11, ZFP42, ZKSCAN5, ZMIZ1, ZNF273, ZNF385C, ZNF569, ZNF570, ZNF574, ZNF587, ZNF587B, ZNF628, ZNF77, ZNF839, ZSCAN10
Column: 40478_2025_2173_MOESM9_ESM.xlsx-Supplementary_Table_3c-Unnamed_1

Genes (215): ABAT, ABCA2, ABR, ACAP3, ACKR3, ACSF2, ACTA1, ADAMTSL2, ADGRA1, ADGRG1, AEBP1, AGAP3, AKAP8, AKNA, AKT2, ALDH1A3, ALOX12, ALX1, ANKRD20A1, ANKRD33B, ANXA11, AP2A2, APBB2, AQP1, ARHGAP10, ARHGEF4, ARHGEF7, ATP2B2, BAIAP2, BCAR1, BIN1, BTBD17, C15orf62, CARD9, CATSPERZ, CCDC88B, CD7, CDK10, CDX1, CELF4, CHAD, CHRNA4, CHRNB4, CLIC3, COL16A1, COL27A1, COQ8A, COXFA4L2, CRACR2B, CRB2, CRIP2, CRIPTO, CRYAB, CRYBA2, CXCR4, CYB561, CYP26C1, CYP2E1, DAB2IP, DIPK1B, DISP3, DLX5, DMRTA2, DNAAF5, DNASE1L2, DNLZ, DOK1, DOK7, DUSP5, ELANE, EPS8L2, ESRP2, ESRRG, EZR, FAM163A, FAM181A, FBXL16, FGF8, FGFR2, FMNL1, FZD2, GAD2, GALNT9, GAS6, GDF7, GDNF, GGN, GLI2, GPER1, GUCY2D, H1-1, H3C12, HAND2, HELZ2, HHEX, HIC1, HLX, HOXA10, HOXA6, HOXC4, HOXC5, HPN, HPSE2, HSF4, IGSF9B, IL11RA, IRF7, IRS1, IRX1, ISLR2, JAG1, KATNIP, KBTBD13, KCNH3, LBX1, LBX2, LHX8, LIMCH1, LOXL3, LRBA, LRCOL1, MAB21L2, MDFI, MLNR, MN1, MSC, MT1G, MYBBP1A, MYF6, NAV2, NES, NEUROG1, NFAM1, NFIX, NGEF, NKX2-5, NR2E1, NR4A2, NSD1, OBSCN, OLIG3, OSBPL5, OTX2, P4HTM, PAX3, PCSK9, PEPD, PHYHD1, PIGQ, PIGZ, PITX1, PLCH2, PLEKHG5, PLK5, PMEPA1, POR, POU5F1, PPP1R1B, PRKCZ, PRR18, PRRX2, QRFP, RADIL, RAET1L, RASA3, RASGEF1C, RASL10A, RASL12, REPIN1, REXO1, RGS12, RNF112, RXRA, SALL1, SAMD11, SARDH, SEMA5B, SFRP1, SHC3, SHISA3, SIM2, SLC12A8, SLC25A10, SLC6A4, SLC6A9, SLIT1, SOX7, SP5, SP6, SPON2, SRCIN1, SUN1, TACC2, TAL1, TAS1R3, TBC1D16, TBC1D24, TBC1D9B, TBX15, TBX4, TBX5, TFAP2A, TFAP2E, TLE5, TP73, TRADD, TRIM2, TTLL10, UAP1L1, VENTX, VSIG2, WDR97, WNT3, WT1, ZAP70
Column: 40478_2025_2173_MOESM9_ESM.xlsx-Supplementary_Table_3c-Unnamed_2

Genes (420): ABAT, ABLIM2, ABR, ACAP3, ACSF3, ADGRA2, ADGRD2, ADGRG1, ADORA2A, ADPRHL1, AIRE, AKAP13, AKAP8, AKNA, AKT2, ALDH1A3, ALOX12, ALX1, ALX3, ALX4, ANAPC16, ANGPTL2, ANK1, ANKRD6, ANO9, ANXA11, APBA2, APBB1, APCDD1L, AQP1, ARHGAP33, ASCC1, ASPDH, ATP2B2, BAIAP2, BARX1, BCAR1, BCAT2, BHLHA9, BTBD17, C14orf180, C17orf107, C1QTNF1, C2, CABP4, CAMKK1, CARD9, CATSPERZ, CAVIN3, CCDC88B, CD248, CDH3, CDX2, CELF2, CELF4, CHAT, CHRM1, CHRNA4, CHRND, CIDEA, CLDN7, CLDN9, CLU, CNTN2, COL16A1, COL24A1, COLEC11, COQ8A, CPEB1, CRACR2B, CRB2, CRIP2, CRIPTO, CRTC1, CRYBA2, CRYBG1, DBN1, DCHS2, DIP2C, DISP3, DLX4, DLX5, DLX6, DMKN, DMRT3, DMRTA2, DMTN, DNAAF5, DNASE1L2, DOC2A, DOK1, DOK4, DOK7, DRD4, EBF1, ECEL1, EDN2, EFNA1, ELANE, ELAVL4, ELN, EPS8L2, ESAM, ESRP2, ESRRG, ESYT3, EVA1B, EXOC3L2, EZR, FAM181A, FBXL16, FERD3L, FEV, FEZF2, FGF17, FGF3, FGF4, FLNC, FOXF2, FOXI2, FOXL1, FRZB, FSCN2, FZD2, GALNT9, GATA4, GATB, GDF7, GGN, GJB6, GLI2, GPER1, GPM6A, GPR152, GPT, GREB1, GRHL2, GRIK4, GSC, GSE1, GUCY2D, H3C11, H3C12, H4C13, HCK, HELT, HES5, HHEX, HLX, HNF1B, HOXA10, HOXA6, HOXB1, HOXB2, HOXB3, HOXB5, HOXC10, HOXC12, HOXC5, HOXC6, HPDL, HPN, HPSE2, HRCT1, HSF4, HSPB6, IFNL4, IGF2, INSRR, IRX1, JAG1, KCNA4, KCNG3, KCNH2, KCNH3, KCNIP3, KCTD1, KIAA1614, KIRREL1, KIRREL3, KLHL29, KRT7, KRTAP10-12, L1TD1, LBX1, LBX2, LCK, LDLRAD4, LHX5, LHX6, LHX8, LHX9, LIME1, LIN28A, LIN28B, LLGL2, LMO3, LOXL3, LRBA, LRCOL1, LRTM2, LTBP4, LVRN, MAB21L2, MAL, MAP1B, MAP3K13, MCHR1, MCOLN3, MDFI, MED16, MEIS1, METRNL, MLNR, MN1, MOB2, MOGAT3, MSH2, MT1G, MT1H, MYBBP1A, NAV2, NBEA, NCS1, NEU4, NEUROG1, NFAM1, NFIX, NGEF, NKAIN4, NKX2-1, NKX2-3, NKX2-5, NKX2-8, NNAT, NOL3, NR2E1, NR4A2, NR5A1, OLIG2, OLIG3, OXT, PAX3, PAX6, PAX8, PAX9, PCDHA1, PCDHA13, PCDHA3, PCDHA5, PCDHA7, PCDHB13, PCDHB15, PCDHB3, PCDHB4, PCDHB6, PCDHGA10, PCDHGA11, PCDHGA12, PCDHGA2, PCDHGA3, PCDHGA5, PCDHGA6, PCDHGA7, PCDHGA8, PCDHGB2, PCDHGB3, PCDHGB4, PCDHGB5, PCDHGB6, PCDHGC3, PCDHGC4, PCSK9, PDGFRA, PEPD, PGAM2, PGBD5, PHACTR3, PHOX2A, PHYHD1, PIEZO2, PITX1, PLA2G6, PLAT, PLD6, PLEKHA6, PLEKHG5, PLK5, PNPLA2, PNPLA7, POR, POU5F1, PPP1R1B, PPP2R1B, PRDM14, PRKAG2, PRKCZ, PRPH, PRR35, PRSS36, PTGDR, PTGER1, PTGR3, QRFP, QTGAL, RAB26, RADIL, RAET1L, RAPGEF1, RARRES2, RASA3, RASGEF1C, RAX, REPIN1, REXO1, RGS12, RGS3, RIPK4, RIPOR3, RNF112, RNF212, RNF39, RNF44, RRBP1, RTP5, RXRA, SALL3, SATB2, SDK1, SEMA5B, SEPTIN10, SFMBT2, SHC3, SHISA3, SIAH3, SIX2, SLC10A4, SLC12A8, SLC18A3, SLC19A1, SLC24A4, SLC25A10, SLC26A5, SLC6A4, SLC6A9, SLC9A3, SLFN12L, SLIT1, SMIM24, SNAI1, SNED1, SORBS2, SOWAHC, SOX7, SP5, SPMAP1, SPOCK2, SPON2, SRCIN1, SRL, SRSF5, SSC5D, ST8SIA5, SYNJ2, TACC2, TACSTD2, TAGLN3, TAL1, TAPBPL, TBC1D16, TBC1D24, TBC1D30, TBX1, TBX15, TBX3, TBX4, TBX5, TBXT, TCEA3, TCF21, TCF4, TFAP2A, TFAP2D, THTPA, TLX1, TMC4, TMCO6, TMEM176A, TMEM176B, TMEM190, TMPRSS2, TNK2, TPCN1, TRADD, TRHDE, TRIM2, TRIM71, TSPAN32, TSPEAR, TTLL10, TTYH1, TUBA1C, UCN, VAX2, VSIG2, WDR97, WFIKKN1, WFIKKN2, WNK4, WNT10A, WNT10B, WNT3, WT1, ZAR1, ZBTB18, ZFP42, ZNF569, ZNF570, ZNF628, ZSCAN10
Column: 40478_2025_2173_MOESM9_ESM.xlsx-Supplementary_Table_3f-Unnamed_1

Genes (830): ABCA2, ABLIM2, ABLIM3, ABR, ACAP3, ACSBG1, ACSF3, ACTA1, ADAM33, ADAMTS12, ADAMTSL2, ADCY4, ADGRA2, ADGRB1, ADGRG1, ADH5, ADIRF, ADM2, ADM5, ADORA2A, ADPRHL1, ADRA1D, ADSS1, AGAP3, AGGF1, AKAP8, AKNA, AKT2, ALDH1A3, ALDH1L1, ALLC, ALOX12, AMDHD2, AMER2, AMIGO3, AMPD3, ANAPC16, ANGPTL2, ANK1, ANKRD11, ANKRD63, ANO9, ANXA2, AP5B1, APBA2, APBB1, AQP1, AQP3, AQP5, ARHGAP33, ARHGAP8, ARHGAP9, ARHGEF4, ARHGEF7, ARID5A, ARK2C, ARL6IP1, ASB6, ASCC1, ASS1, ATAD3B, ATP10A, ATP1A1, ATP2B2, ATXN7L1, AVP, BAHCC1, BAIAP2, BAIAP3, BARHL2, BARX1, BCAN, BCAR1, BDKRB2, BEAN1, BEST4, BHLHA9, BIN1, BMP8A, BOLL, BRAT1, BRICD5, BTBD17, C12orf57, C13orf42, C14orf180, C15orf62, C17orf107, C1QTNF1, C1orf94, C3orf62, CABLES1, CABP4, CACNA1H, CACNG6, CALHM2, CAMKK1, CARD9, CATSPERZ, CAVIN3, CBX4, CCDC166, CCDC88B, CCNJL, CCR10, CD151, CD248, CD72, CD8A, CD8B, CD9, CDH22, CDH3, CDHR5, CDKN2A, CDX2, CELF2, CELF3, CFAP276, CFAP92, CGB7, CHD7, CHRNA4, CHRNB1, CHRNB4, CHRND, CHTF18, CIDEA, CIMIP5, CIRBP, CKM, CLDN19, CLDN23, CLDN6, CLDN7, CLDN9, CLEC14A, CLIC1, CLMP, CNMD, CNPY1, CNTNAP1, COL11A1, COL16A1, COL18A1, COL1A2, COL24A1, COL9A3, COLEC11, COPS5, CORO2B, CORT, COXFA4L2, CPT1A, CPT1C, CPXM2, CRABP1, CRABP2, CRACR2B, CRIP1, CRIP2, CRIPTO, CRTC1, CRYAB, CRYBA2, CSDC2, CSMD2, CSPG4, CTDSP1, CX3CL1, CXCR4, CYB561, CYB5B, CYBA, CYGB, CYP1B1, CYP24A1, CYP26C1, CYP2S1, DAB2IP, DCHS2, DDX49, DECR2, DENND2A, DENND3, DEPP1, DIP2C, DIPK1B, DLEU7, DMKN, DMRT2, DMRT3, DMRTA2, DMTN, DNAAF5, DNAJA4, DNASE1L2, DNLZ, DOC2A, DOK1, DOK4, DOK7, DPM1, DPP7, DPPA4, DRAXIN, DRD1, DSCAML1, DTX2, DUOX1, DUOXA1, DUS1L, DUSP2, DUSP22, DVL1, DYNC2I2, EBF1, ECRG4, EDN2, EFNA1, EFNA3, EGFLAM, EGR3, EIF4A2, ELAPOR1, ELN, EMILIN1, EPB41L4B, EPHX3, EPN1, EPS8L2, ERBB3, ESAM, ESR1, ESRP2, ESRRG, ESYT3, EVA1B, EVA1C, F10, FAM167A, FAM174C, FAM181A, FAM20C, FASN, FBLIM1, FBN2, FBXL16, FERD3L, FEZF1, FGF8, FGFR2, FHIP1A, FLNB, FLVCR2, FNDC11, FOXD4L1, FOXH1, FOXI2, FOXL1, FRAT1, FRMD4B, FRZB, FUT2, GAK, GAL, GALNT6, GALNT9, GAREM2, GATA3, GATB, GGN, GIMAP8, GIPC2, GJB6, GJC2, GLB1L3, GLI2, GLI3, GLIPR2, GPER1, GPR146, GPR152, GPR157, GPR25, GPR6, GPRC5B, GPT, GRAMD1B, GRB7, GREB1, GRIK3, GSDMD, GSE1, GSN, GSX2, H1-1, H1-3, H4C6, HCN1, HELZ2, HFE, HHEX, HIVEP3, HLA-G, HLX, HNF1B, HNF4G, HNRNPH1, HOXA10, HOXA10-HOXA9, HOXB1, HPCAL1, HPDL, HPSE2, HRAS, HRCT1, HS3ST3A1, HSD17B11, HSPA8, HSPB2, HSPB6, HTR1A, IDUA, IFFO1, IFNL4, IGFALS, IGFBPL1, IL11RA, ILF3, INSRR, INSYN1, IQSEC1, IRF5, IRS1, IRX3, ISLR, ITPKA, ITPRIPL2, JAG1, JMJD8, JUP, KAZALD1, KCNA3, KCNA4, KCNC1, KCNC4, KCNG3, KCNH2, KCNIP1, KCNIP3, KCNK1, KCNK4, KCNQ5, KCP, KCTD1, KDM2B, KIAA1614, KIF1A, KIF5C, KIRREL1, KIRREL3, KLHDC7B, KLHL29, KLK4, KREMEN1, KRT7, KRTAP10-10, KRTAP10-12, KRTAP10-6, KRTAP10-9, KYAT3, L1TD1, LAG3, LAMP5, LARGE2, LAYN, LBX2, LCAT, LCK, LCN8, LDLRAD4, LEFTY2, LFNG, LGALS3BP, LGALS9B, LHX2, LHX6, LIMA1, LIMD2, LIME1, LLGL2, LMO7, LOXL3, LRBA, LRCOL1, LRIG1, LRRC10B, LRRC14B, LRRC2, LRRC56, LRRC74B, LRTM2, LSP1, LTBP4, LTK, LVRN, LY6G5C, LYPD3, MAB21L2, MAD2L2, MAN1C1, MAP3K14, MAP3K7CL, MATN4, MBP, MC2R, MCAM, MCF2L, MCHR1, MCOLN3, MCTP2, MDFI, MED16, MEDAG, MEF2D, MEGF11, MEGF8, MEIS1, MEIS2, MEIS3, MELTF, MEOX1, MEST, MFAP2, MFF, MGARP, MINAR1, MKLN1, MLC1, MLNR, MNX1, MOB2, MOB3C, MOCOS, MOCS3, MOGAT3, MORF4L1, MPPED1, MRGPRE, MRPL12, MSC, MT1E, MT1G, MT1H, MT1M, MTA3, MVB12B, MXRA8, MYBBP1A, MYF6, MYL9, MYO18A, NAALADL1, NAV2, NBEA, NBL1, NCS1, NELFA, NES, NEU4, NFAM1, NFASC, NFE2L3, NFIB, NGEF, NHSL1, NHSL3, NIBAN2, NKAIN4, NKX2-3, NKX2-5, NKX2-8, NKX6-2, NNAT, NOD2, NOL4L, NOTCH1, NPAS2, NPY, NR1I2, NR5A1, NRG1, NRIP2, NSD1, NSMF, NT5C1A, NTF4, NTN3, NTRK1, OLIG2, OSBPL5, OTX2, OVOL1, OXCT2, OXTR, PABPC4L, PACSIN1, PAPLN, PAQR6, PARVB, PAX6, PAX8, PCBP3, PCDHA12, PCDHA13, PCDHA2, PCDHA5, PCDHA6, PCDHA7, PCDHA8, PCDHA9, PCDHB12, PCDHB16, PCDHB3, PCDHB4, PCDHB6, PCDHGA10, PCDHGA11, PCDHGA12, PCDHGA5, PCDHGA6, PCDHGA7, PCDHGA8, PCDHGA9, PCDHGB1, PCDHGB2, PCDHGB3, PCDHGB4, PCDHGB5, PCDHGB6, PCDHGC4, PCSK9, PDE4D, PDE9A, PDGFRA, PDGFRB, PDLIM4, PDZD7, PEAR1, PEPD, PFKP, PFN3, PGF, PHACTR3, PHF19, PHLDB1, PHOX2A, PHYHD1, PIEZO2, PIGZ, PIP5KL1, PIRT, PITX3, PKNOX2, PLA2G6, PLAU, PLD6, PLEC, PLEKHA7, PLEKHD1, PLEKHF1, PLEKHG3, PLEKHG5, PLK5, PLPP7, PNMA8B, PNPLA2, PNPLA7, POR, POU2AF1, PPFIBP2, PPP1R16B, PPP1R1B, PPP1R3G, PPP2R1B, PRAG1, PRDM12, PRKAG2, PRMT1, PROB1, PRPH, PRR15, PRR18, PRRX2, PRSS33, PRSS36, PRTN3, PTGDS, PTGR3, PTK6, PTPRN2, PTTG1IP, PXYLP1, PYY, RAB26, RAB6B, RADIL, RAET1L, RAP1GAP, RAPGEF1, RARRES2, RASA3, RASGEF1C, RASGRF2, RASIP1, RAX, RBM20, RBMXL1, RCAN3, RCN1, RCN3, RD3, REXO1, RFPL2, RFX4, RGPD8, RGS10, RGS12, RGS14, RGS3, RHOD, RHPN2, RIMBP2, RIN1, RIN2, RIN3, RIPK4, RIPOR3, RIPPLY3, RNF112, RNF207, RNF212, RNF216, RNF225, RNF39, RPL7L1, RPP25, RPS11, RPS15, RPS7, RRBP1, RTKN, RTP5, SACK1E, SACK1F, SALL1, SARDH, SBNO2, SCGB3A1, SCNN1A, SCRN1, SCT, SDK1, SECTM1, SEMA5B, SEPTIN10, SEPTIN9, SET, SFRP2, SFXN3, SH2D4B, SH3BP4, SH3TC1, SHANK1, SHANK2, SHISA3, SHISA8, SIAH3, SIX2, SIX3, SKIL, SLC16A11, SLC16A3, SLC16A8, SLC19A1, SLC1A7, SLC24A4, SLC25A10, SLC26A5, SLC35D3, SLC43A2, SLC43A3, SLC4A8, SLC6A4, SLC6A9, SLC7A4, SLC9A2, SLFN13, SLIT1, SMC5, SMIM24, SMOC2, SMPDL3A, SNAI1, SOHLH2, SORBS3, SOWAHA, SOWAHB, SOWAHC, SOX10, SOX7, SP5, SP6, SPMAP1, SPMIP6, SPOCD1, SPOCK2, SPON2, SRCIN1, SRL, SSBP2, SSH3, ST14, ST6GALNAC2, ST8SIA4, ST8SIA5, STK25, SULT1A1, SYNC, SYNJ2, SYNPO, TACSTD2, TAGLN3, TAMALIN, TAPBPL, TAS1R3, TBC1D16, TBC1D24, TBC1D9B, TBR1, TBX4, TBXT, TCEA2, TCEA3, TCF7, TCP11, TEKT2, TENT5A, TESMIN, TFAP2A, TFAP2E, TFRC, THBS2, TIGD3, TLE2, TLE3, TLX1, TMC2, TMC6, TMEM106A, TMEM167B, TMEM176A, TMEM176B, TMEM190, TMEM200C, TMEM37, TNK2, TNNI1, TNS2, TNXB, TOLLIP, TOR4A, TPCN1, TPPP3, TRIM61, TRIM72, TRIP6, TSLP, TSPAN18, TSPAN32, TSSK6, TTLL10, TTYH2, TTYH3, TUBGCP6, TWIST1, U2AF1, UAP1L1, UCP1, USP2, USP35, USP6, UTF1, VENTX, VSIG2, VWA1, WDR97, WFIKKN1, WFIKKN2, WNK4, WNT10A, WNT10B, WNT11, WNT2B, WNT3, WNT5A, WNT5B, WT1, XXYLT1, ZAP70, ZAR1, ZBTB18, ZC2HC1C, ZCCHC8, ZFP42, ZFP64, ZFYVE28, ZIC4, ZKSCAN5, ZNF135, ZNF317, ZNF320, ZNF423, ZNF438, ZNF569, ZNF570, ZNF589, ZNF662, ZSCAN10
Column: 40478_2025_2173_MOESM9_ESM.xlsx-Supplementary_Table_3g-Supplementary_Table_4E_List_of_Top_1000_Genes_with_the_Highest_Stochasticity_by_JSD_in_the_ATRT-SHH_Subtype

Paper: PMC12821819 (part 2 of 6)
